Paper: PMC7658630
Source: Rummagene, which extracts columns of genes from supplementary tables. Genes are given as human symbols even where the study used another organism, and not in the table's order.

Column: Table_3.docx-0-Immune_gene
Caption: Click here for additional data file
Genes (171): ABCC4, ADCYAP1R1, ADM2, ADRB1, AGTR1, ALB, AMH, ANGPT1, ANGPTL1, ANGPTL3, ANXA6, APLN, APOBEC3C, APOBEC3G, AQP9, AREG, BDNF, BIRC5, BMP5, CAMP, CBLC, CCK, CCL11, CCL17, CCL18, CCL25, CD40, CHIT1, CHP2, CNTFR, COLEC12, CRABP1, CRABP2, CSF3, CSPG5, CSRP1, CST4, CTF1, CTLA4, CXCL11, CXCL13, CXCL14, CXCL17, CXCL6, CXCL9, CYSLTR2, DEFB1, DEFB132, DES, DKK1, DUOX1, DUOX2, EDN3, EDNRA, EDNRB, FABP5, FGF10, FGF17, FGF2, FGF7, FGFR2, FGFRL1, GAL, GDF10, GDF15, GHRHR, GLP1R, HFE, HLA-DMB, IAPP, IL11, IL18R1, IL1R2, IL1RN, IL20RB, IL31RA, IL33, IL33R, IL36R, ILK, INHA, INSL5, IRF7, ISG15, KITLG, LEFTY1, LGR6, MASP1, MET, MMP9, MR1, MUC4, NDP, NOS1, NOX1, NOX4, NPPC, NR4A3, NRG1, NRG2, NRP2, NTF3, NTF4, OGN, PAEP, PAK3, PDGFC, PDGFD, PDIA2, PENK, PGF, PGR, PLA2G2A, PLXNA4, PMP2, PRKCA, PRKCB, PROC, PROK1, PTGDS, PTGER2, PTGER3, PTGS2, RABEP2, RAC3, RBP1, RBP4, RNASE7, ROBO1, S100A12, S100A14, S100A16, S100A2, S100A6, S100A8, S100A9, S100B, SCGB3A1, SEMA3A, SEMA3D, SEMA5A, SEMA6D, SEMG1, SEMG2, SERPINA3, SFTPA2, SHC2, SLIT1, SLPI, SST, SSTR1, SSTR2, TAFA1, TG, TGFB3, TGFBR3, THPO, TINAGL1, TLR2, TLR3, TMSB15A, TNFRSF18, TPM2, TSLP, TUBB3, UCN, ULBP2, VAV3, VGF, WFDC2, WFIKKN1
